Paper: PMC11699732
Gene lists read by software from the paper's tables and supplementary files (Rummagene). Names were converted to human gene symbols, whatever the organism studied; row order is not kept.

Column: main.nxml-Table_1-Target_genes
Genes (12): FUT8, GAPDH, GYPA, HBB, MGAT1, MGAT2, MGAT3, MGAT4A, MGAT4B, MGAT5, SCN2A, TFRC
